Paper: PMC7362484 (part 1 of 2)
Gene lists read by software from the paper's tables and supplementary files (Rummagene). Names were converted to human gene symbols, whatever the organism studied; row order is not kept.

Column: 13073_2020_760_MOESM4_ESM.xlsx-ASXL1-2-3_purification-Alternate_ID
Caption: mass spectrometry analysis, we identified that the full-length ASXL3 specifically interacted with bromodomain-containing protein **4**  Additional file 4: Table S3. Mass spectrometry results for ASXL3 purification
Genes (143): CSE1L ATP5F1A PLK1 PSMD14 PSMD6 TXN H2AZ2 TUBB STK38 PSMD10 RPA2 H2AC7 KRT18 PSMC1 COPG1 NSF ARF1 MYH9 PSMD1 NABP2 EEF1A1 TUFM HSPA8 PSMD13 WDR6 KPNA1 HCFC1 HSPA5 PSMC2 PSMD12 HSPA9 SLC3A2 KCTD5 HNRNPH1 RPL38 HSP90AB1 RPL11 PSMC6 NPM1 OGT YBX1 KIF11 FASN GAPDH CPT1A NPEPPS CFL1 PCBP2 KPNB1 P4HB CAND1 TCP1 KRT2 ASXL3 PSMD2 SLC25A13 PFKL PCNA HSPA1A CBX1 ESYT2 HSPB1 RPS27 INTS3 H1-2 ACTG1 PFKP INTS2 KRT19 KPNA3 KRT8 PRMT5 CCT5 C1QBP BANF1 COMTD1 PSMD4 H1-4 ARF4 GNAS RAB1A KRT1 FOXK2 CBX5 PRC1 UGDH RPLP2 PRKDC ASXL1 CCT4 CMBL SLC25A11 DPY30 RPLP1 ATP1A1 CSNK2A1 PHGDH PSMD8 HADHA YWHAG PSMC3 SLC25A5 KRT10 PSMD11 CBX3 TUBA1B DDX3X PCMT1 FOXK1 PSMC5 EEF2 SLC25A3 PSMD3 YWHAQ HSPD1 MMACHC BAP1 PRDX2 PPP2R2A SLC25A6 INTS6 UBB PSMC4 RPS3 ASXL2 INIP BRD4 CAD DYNC1H1 PPP2R1A HSPH1 DDB1 XRCC5 PRDX1 NUCLEOLIN PCBP1 PSMD7 PKM TUBB4B TMPO PAICS KRT9 RPA1

Column: 13073_2020_760_MOESM4_ESM.xlsx-ASXL3-F2_purification-Alternate_ID
Genes (198): YWHAE ENO1 BRD2 DDX5 RPS2 SDHA PRDX4 SKP1 PRSS1 DPY30 CAPZA1 NPM1 C1QBP HSPD1 BRD4 GAPDH YWHAQ TCP1 PARP1 RPS7 RPS3A TMA16 NSUN2 CSNK1E MCRS1 CBX5 S100A7 RPS18 ABCF1 JUN PNP FOXK2 TEFM CBX3 RPL11 RPL23 SRP9 CKB ATF2 RBBP5 LRRC47 RAE1 APTX PPP2CA RPL18 EEF2 TUBB4A PRDX6 PCBP2 TUBB MTHFD2 PHF6 RPL36A RPL38 KRT1 TUBB4B HSPA8 RRP1B H1-2 FOXK1 FRG1 RPL13 VPS35 RPS4X PCBP1 RPS3 PLK1 ARRB2 TXN CCT8 PRC1 ZMYM1 YBX1 DNAJA1 CDK4 ILKAP TFAM CSTB RPL3 EIF5A PAXIP1 SF3B6 CHEK1 ELL RAN CDKN2A H2BC3 KRT2 NBN ALKBH2 DDB1 LUC7L3 DEK KRT6A NUCLEOLIN GGH KHDRBS1 CREB1 TUBA1A RPS13 TUBB2A CSNK1A1 ASXL3 PRPF31 SERPINA1 MYL12A ACTG1 KIF2A RNF138 SLC25A5 CACYBP MELK HSPH1 HDAC6 PSME1 HNRNPH1 BRD3 HSPA9 PUS1 KRT9 DRG1 USP7 TARDBP RPL17 PHGDH H2AC6 HPRT1 UBA52 ALB HSPA5 CFL1 PRDX1 PKM RCC2 ATF7 POLRMT KIFC1 RPS6 EEF1A1 KRT16 PRPS1 PPP2R1A ZNF207 RPL22 JUND CCT4 GRN MAP4 RPS19 CSNK1G1 C1orf35 GRK6 BUB3 TUBA1B CCT2 PPIA GRWD1 MIF SET HSPA4L TYW3 RBM15B DNAJC7 CCT3 HSPA4 ATP5F1B CSRP2 ECT2 MYL6 NTPCR SELENOH H4C1 HSPA1L HNRNPK ELAC2 SRP14 SFPQ CMSS1 BBX RPS11 RPL23A HSPA1A KPNA2 PRDX3 RBM15 PFDN2 RPS25 CARM1 PRDX2 RPL10 RPL12 RPS14 DUT CCT5 SRBD1 KRT10 CTPS1 RPS9

Column: 13073_2020_760_MOESM4_ESM.xlsx-ASXL3-F10_purification-Alternate_ID
Genes (28): KRT7 HNRNPL TAGLN2 SET MSN RPL22 ASXL3 FUBP1 RPS27A RPL23A S100A4 ALB PDIA3 KRT17 RPS25 CBX3 RPS18 RPL5 ISOC2 SRSF1 PHGDH RPS27 TPM3 PRKCSH BRD4 SNRPA1 CLTC AHNAK

Column: 13073_2020_760_MOESM7_ESM.xlsx-Genes_regulated_by_ASXL3-TNNT2
Caption: found a striking overlap between BAP1 and ASXL3 target genes (Fig. 6b, Additional file **7**)  Additional file 7: Table S6. Genes that are co-regulated by BAP1 and ASXL3
Genes (966): FAM107B AFF3 HSD11B2 CACNA2D2 SYNPR PLAG1 NIPSNAP3B TCF7L1 FAM78A FCHSD1 TTPA PYGO1 KCNK3 TMEM44 CPLX2 CLVS1 PAQR5 CDCA7L AJUBA DAB1 LAD1 FOXM1 CCDC85A DERL3 OGT AMPH PLEKHH2 JAM2 AMER2 KIF19 PTPRU HOXA13 PREX1 CHPT1 PCK1 TEAD4 FAM174B MEOX2 PRSS16 HMGB2 TMT1A PIK3R5 SIX5 PARVB CPNE5 STK3 NKX6-2 IRF6 KCNMB4 PRKD1 GUCY1B1 MBNL2 MEGF6 FGF14 MPP1 PTCHD1 YPEL3 GALNT16 ASIC1 TNNI1 CORO6 EIF1 C3orf80 NT5DC1 COL4A3 CA14 VSTM2A OAS3 FGFR2 WSCD1 FBLN1 EXPH5 SUSD4 CTSB EDIL3 BBC3 RARG DCST2 THEMIS2 DUT PCDH17 ACSF2 AARS1 CDH13 SYT13 SORCS2 IL17RE PRKAR2B SOX2 CHST9 NKAIN1 YPEL4 TFR2 CEP44 IMPA2 PKIB CEBPB PCBP3 MAT2B DDAH2 FZD2 NGEF ISYNA1 P2RY1 MKX STXBP6 COL1A2 HIP1 UBAC2 SLITRK4 SLC16A9 CRYBA2 SYT2 RAB25 PALLD SYT12 HMCN2 SELENON ANO6 MDFIC MFNG BMP6 POU3F3 S1PR1 VCPIP1 FN1 PPEF1 SLC43A1 DEPTOR MRAP2 TSPAN11 BMF GRIN2B FAM149A PSD3 SLC39A8 NMUR2 CAPN2 LAMA3 ACBD7 TMTC4 GABRB2 TSC22D2 LRATD2 NTNG1 FGF21 STON1 CTSH ST8SIA2 FAM131B CACNG5 ENTREP1 HOXD10 LIN7A MACROD1 THAP2 SULF1 OSBPL10 IGSF1 TNFAIP8 FAM110C ANKRD34B ASNS ACVR1C ID4 EIF4B PTPRN NIBAN1 CCDC102A FGF19 CCNA2 RARB HDAC9 GULP1 IMPACT PRRG1 CYP27A1 FRMD4B GATM SAMD4A INHBC MAN1A1 WWC2 MGST1 APLN ARHGEF4 TRMT11 NKPD1 PLIN3 SLC30A3 SYT4 VSTM2B TXNRD3 GCNT1 TRIB2 MVP FBLN7 NXPH4 SORBS3 KCNF1 DIAPH2 SYT7 ACSS3 SERPINE2 TPM2 NFIB PRELID3A CD55 ROBO3 SLC8A1 GPA33 LTBP4 AMN SMARCA2 PDGFRA HR ATF7IP SMIM20 NDRG1 S100A1 HECA GPR37 TJP3 MPST SYNGR1 GRP XPOT TUBE1 EPS8L2 FSTL5 TCF4 RBM20 CSMD2 AMOTL1 TTC39B COL16A1 RIPPLY3 HIBADH KCTD19 MOB3C SWAP70 FST HEATR4 SAMD13 COL25A1 SULT1E1 GPSM3 IGSF21 RREB1 PDE3B NR2F2 SH2D2A SH3KBP1 IFITM3 DLGAP1 VCAN SMO MDFI FHL1 SLC25A23 NRSN1 RAVER2 LBX2 EPHA2 TAGLN2 PRKCH ZNF704 FAM131C MCM6 ALDH2 HSPB1 TLE2 MYO1D SPRY3 TOX GRB7 NTNG2 HHEX NUSAP1 SLC2A13 RNF144A JPH1 FBXL4 OXCT2 FHAD1 TMEM132E RNF152 STOM GRAMD1C RPH3A CRIP3 PM20D2 CYBRD1 CXXC4 PRMT8 PTP4A3 PPFIA4 DYNC1I1 EIF2D KCTD12 PDCD4 SMIM24 CRTAP SLC8B1 ARHGAP31 SLC15A1 MANEA SIPA1L3 CYP27C1 RERG HPSE GSN IGSF10 EMX2 SACK1G ASXL3 FOXA2 NAB1 ABCC3 ZFP36L2 GPR63 ZC3H6 KCNJ4 WDR72 MET GPRIN3 WNT5A FCGRT C1QTNF1 AQP4 RBP7 RAB31 SLC44A1 NINL CHRDL1 ITPR2 NOTCH2 STAC PRSS8 ARAP3 IGBP1 LMO7 CD8A ELOVL2 POU3F2 ROR2 FOXN3 RNF169 LPCAT4 HTATIP2 DDIT3 THRB MEGF11 LAMB1 GLDC RHBDL3 TPBG BDNF NBR1 TMCC3 SERPINB9 GAB2 PDE5A WHRN ARMH4 TARS1 GPR12 ITGBL1 ITGAV CLIP2 SLC4A4 LEPR SHISAL1 TRPC6 SUMF2 RSPO2 STAT5A CRABP1 SHANK2 ABCA5 NLGN3 TMEM47 BCL6 NPTX1 NAT16 ZNF548 MTHFD2 DNPH1 TMEM229A UNC5B RASAL1 CREG2 TNNT1 CDH23 IL22RA1 SQOR TSPO ATF5 TRABD2B SALL3 PHGDH UNC5A FRMD3 PITPNM3 TBX6 TMEM229B ELOVL6 SGPP2 DAPL1 TMEM31 GNB4 DMRTA1 ATP1B2 ITGB5 NEK6 LTBP1 SRL QRFPR PLLP ACVRL1 TESMIN PPM1J EMX1 FOXC1 TWIST1 FZD4 BMP7 DNAI2 AGRN ARHGAP36 AMBN PCK2 INHBE PPM1N PROS1 GRM8 OPN3 GCLC KLK11 KCNQ5 KIT PTPN14 KLHL14 PLA2G7 UACA TMEM106B STAC2 RCN3 FAM167A DOC2A IRF2BP2 PCGF5 SYNPO GAB1 GPD2 TOX2 EPHB2 ADGRD2 NREP IRS1 WNT11 RBMS1 LGI2 PLPP2 LPAR2 LAMB3 GSTM2 C6orf141 DPY19L1 AK5 TMC5 TRIM29 HEBP1 SYTL4 R3HDM2 EGFR TRH C1QL4 BNC2 SLC30A10 TESC FOSL2 EIF4E3 BMP8B CBLN2 ZDHHC22 MRAS LGR6 NR5A2 NPTXR ZNF217 CHST6 RHOBTB3 WFDC2 TAL1 BMPR1B ARB2A SYDE2 TMCO4 PLPPR4 LPAR3 CLVS2 IKZF3 COL18A1 SIM1 LONRF3 RNF150 LAMA1 ADM2 HAUS4 KIAA1210 TCF7L2 NIBAN2 ARGLU1 TSKU LRP10 BGLAP SYNGR4 IL27RA PAX9 GADD45A RNF182 SMARCD3 NOD1 DMBX1 MACC1 ANKRD18A NCAM2 EMID1 RABGAP1L NDNF ARHGEF6 CNKSR3 GIPR ANKRD33B TSHZ3 TCEA3 IDH2 TMEM54 NFIX B3GNT5 MS4A15 FUCA2 TLR5 MGAT5B PTPRZ1 ACACB MLXIPL IRX3 KLF9 FGF9 OTUD1 GSDMB FAM43A NID1 EBF4 KCNG1 FOXD2 CEP126 ZYX LAMP3 RLIM EML6 ITGB1 MB TMIGD2 PTBP3 TDRD6 HES7 HMG20B JDP2 DACT1 CBS PGR ADA NFATC1 ELK4 ERBB4 RPA1 ADORA1 ARHGEF19 ADGRL3 PADI2 WDR86 ZDHHC2 MXI1 TLE6 PDZRN3 ZNF423 FAM114A1 SLC45A3 SATB1 LAYN NT5M JADE1 GALNT12 GDF15 POU2AF3 PRKG2 N4BP2L1 WSCD2 C17orf58 IGFBP4 AMOT TMEM163 PLAUR PTPRK FOXO3 KLHL13 CDH7 PDZD4 NHSL3 TMPRSS3 ZFP36L1 GRM4 FUT1 FRMPD3 DGAT2 HTRA1 BARD1 DDR2 PLEKHG6 PCDH7 ATP1A3 PVALB CD83 RAB33A PTH2R KDELR3 CLMN TXNIP GAS6 CCDC3 GIPC3 SLC47A1 MEF2B BOC FEZ1 LCK LAMA2 PAX6 DDR1 PCDH8 HSF4 PPP2R2C SAXO4 ST8SIA4 RASA3 BEGAIN ASS1 UCN3 PSTPIP2 RNF128 STC2 ZNF536 SLC17A7 PELI1 CFAP97 SGMS2 OTOG PLCD1 UBE2QL1 CLU GPR161 PYROXD2 TBC1D1 CEBPG VEGFA CD8B RBM12B ST3GAL1 YPEL5 MN1 ZBTB8B MAP3K20 ANKRD29 C1RL C1QTNF4 SP1 SPOCK3 PIK3IP1 HS6ST2 DSG2 TSC22D3 HLA-A RIMS3 ABTB1 PCOLCE CDKN1C TMEM74B ERMP1 CSPG5 CLEC2D PNMT KCNK1 STUM PNPLA3 SSTR1 GALNT17 STOX2 PAX5 TDRP WNT4 TAMALIN MCAM ASAP3 KCNJ6 TIPE3 RALGPS2 JPH3 CDC50B SV2A ST14 TRIM7 SEMA3C NR3C1 COL9A2 CITED2 RNF157 BKGD DOCK6 DACT2 SRPX SLC25A27 CCNB1IP1 C1orf115 ALDH5A1 PALD1 PENK PHYHIP GJA3 BCL2 PROCA1 GPT2 PTAR1 CAPG SLC26A9 WIPF3 ME3 GABRA5 CLPSL2 YAP1 ZDHHC15 IFNGR2 POU2AF1 KIF2C FABP7 ABLIM1 SLCO2A1 LANCL3 GRIN3A NETO1 RASD2 ROR1 COL9A3 KLHL24 PLP1 TRAF1 HSPA2 CHMP3 XKRX SLC7A11 NECAB1 SUSD3 CHRNA3 ERFE REST MPPED1 ATF3 ADAMTS7 RAB28 ST6GAL2 PDLIM3 FUNDC2 ATF4 GSX2 TMEM123 CA8 PSAT1 SMOC1 SLC7A14 PDE8B PTN FBN3 MPZ XBP1 LTBP2 SLIT3 SLC3A2 NTN4 NUP62CL TMEM200A OGFRL1 SLC9A5 MCOLN2 KCNC1 SHOX2 ATXN7L2 NMU CNN2 PHF11 KCNK9 CPA5 PCSK9 LRRC75B NAAA SLC36A4 MPZL2 MAML3 BAALC ABCG4 PTER NRP2 C22orf42 CDH3 SCGN GAD1 NATD1 SERPINB6 EMP3 ZFAND1 WDR27 SULF2 NFIA GJB2 GRTP1 CHRNB1 ABCG1 HTR3A SAMD5 ESRRG HIF3A SGSM1 LRRC3 CLYBL TEX19 RNF217 CHST1 AGPAT2 SFRP5 PRODH SH3BP4 TAC3 ADCYAP1 BSPRY SEMA5B UNC5D KANK2 ELK3 CYP2J2 CPLX1 AKNA FILIP1 MTMR11 F2R LAMB2 FSTL1 KLRG2 DSEL FGF13 IL4R TRIB3 DLGAP3 BCORL1 PDE1C YPEL2 SLC6A15 PGGHG LOXL4 NUPR1 IFIH1 MXD3 NHSL1 RCN1 SOX9 GDAP1L1 ITPR3 ISM2 MAP3K15 SPRY2 POC1B CPE PPP1R15B STEAP3 PPP1R9B GPR26 ZNF395 CRB1 IGF2BP2 OLFML2A ZBTB10 FSCN1 ENTREP2 TGIF2 CLDN11 RBM15 HPCAL4 TRIM47 STMN2 KCND3 PHACTR2 PTGER3 PRPS2 SLC2A12 EPB41L2 CHAC1 CA12 SLC29A4 ARL4C SLC1A5 FLNC KCNB1 CRIM1 RUNX2 CD34 FBXO27 H6PD CPS1 MRC2 SOCS5 BMP3 JMY MYO1E CTSF PTHLH DNAJC5B COL6A2 FADS3 PLPP3 HYKK CHODL CDK18 ACSS1 ATXN3 PPARGC1A C11orf87 DDIT4 SLC7A5 SPOCK2 ICAM1 NHS LRRC20 EFHD1 RSAD1 ECEL1 GXYLT2 RDM1 PAQR8 MYLK CHRNA4 FEV TRIQK ARL5B COL22A1 RGMA VEPH1 ARHGAP9 CNTLN CNTN3 KCNIP1 MAN2A1 TPCN1 LMAN1 SORBS1 DDC GRM5

Column: 13073_2020_760_MOESM7_ESM.xlsx-Genes_regulated_by_ASXL3-KMT2D
Caption: found a striking overlap between BAP1 and ASXL3 target genes (Fig. 6b, Additional file **7**)  Additional file 7: Table S6. Genes that are co-regulated by BAP1 and ASXL3
Genes (497): MINDY3 GET3 IFRD2 PES1 DMWD TIGD5 GEMIN7 PRMT6 CLP1 MSRB1 BYSL NCLN MT1X PSMD4 SDAD1 DNAJC30 RABGAP1 GPR137 LCOR CARD9 H2AC18 LENG1 MRPL12 PSMB6 GARIN5A PHF23 H2BC5 BTBD7 SLC9A8 APRT IFT54 PTCH2 MCOLN1 NOP2 ATP5MC1 POLR2L DPP9 SORT1 ARPC2 DDX28 SAP30BP PUDP LYPLA2 TAOK1 CYSRT1 SPTAN1 GRWD1 NXF1 CCDC142 PMM2 FAM174C PROX2 MPV17L2 PSPC1 UROD MCAT RNF25 UBE3C SDHAF2 ATP6V0D1 STX12 PSENEN CALM1 TRAF4 LETM1 SURF6 UBR1 BORCS8 L3MBTL2 STX18 CNIH2 JMJD8 ACP2 PFDN6 GALNT2 MGAT4B ARID3B ZNF202 GRPEL1 PNO1 RAB5C CCDC137 LANCL2 LAMP1 SKA2 CNDP2 GPS2 PIP4K2C FAM13B RAPGEF1 ASB6 BSCL2 VPS39 TTC13 IFT22 CTDP1 NOP9 ATG101 PPP1R10 AGO1 CCDC86 PIM2 CNGB1 ENSA NRAS HNRNPH2 TWF1 KIF3B ATP6V1E1 URB2 PDK1 PDPK1 CLBA1 ELAC2 HARS1 ATG16L1 ATP6V0E1 RGL1 NEURL4 TFRC DDX49 TIMM23 IPPK TRAPPC10 DGCR8 AREL1 DHX37 UTP11 PRKAR2A MLX KLHL18 ZNF75A B4GALT7 CD160 TRAPPC13 CHLSN ZNF583 SRSF3 RRP7A VPS33A MRPS23 HSPBP1 DICER1 MAP1A WDR46 TGM3 KDM5A CHUK PDF AOPEP H2AC6 PYCR3 ETV1 ARPC3 MAPK8IP1 HSPH1 JPT1 SMPD1 HSPA8 KMT2C AKIRIN1 DHX29 ZNF473 ATMIN MRPL53 TMEM234 HRAS TRIM26 MTHFR PLXNA1 TRMT1 SRM AAK1 PYGB GADD45GIP1 UTP14A SLC2A11 RMC1 UTP20 TPGS1 COL17A1 GLYR1 TIMM10 GNG3 MRPS15 HSD17B10 TMEM127 PTGES2 LRRC59 ATG2A SKIC2 CLCN5 MAPRE1 TUSC2 PSMC5 AP5Z1 ANAPC15 GEN1 IGF2R HYAL3 KIAA0513 ZNF268 RFTN2 LDHA PSMD1 ZNF594 TTBK1 UBXN11 TTPAL ANKRD11 PGAM5 ZBTB7A MAPRE3 NFKBIB NACAD FKRP HEATR3 DNAAF5 GALNS LSG1 STXBP5 FKTN TOM1L2 ITPA LAGE3 B3GALT6 SLC38A7 ARFGEF2 VPS53 LTV1 MON1A CHAC2 POP1 PRR22 SLC25A10 AP3D1 SLC27A4 EVI5L ZNF512B ETV5 GJC2 VAC14 STOML1 TSEN2 CFAP119 ENTPD4 ANKFY1 FKBP11 SFPQ GBA1 SPRY4 DNASE1 CROT CHFR ADSS2 RELCH ELAC1 GFUS TAF13 EIF2B1 POLR3H ZNF107 PPP6R1 NACC1 HGH1 RRP12 ZNF37A GMPPB MYL6 TNFRSF12A DNAJB12 BRMS1 LCMT2 PPP1R11 FUS AIMP2 CCNQ R3HCC1 CDC42SE1 AEN FLAD1 FERRY3 DOHH RPAP2 VPS4B PUS1 MFSD1 PHLPP2 DCTN5 RPL36AL PSMD2 NUDC RPUSD1 MEGF8 PGAM1 CDK5 MED17 CTU2 DBNL RSPH4A CC2D1B POLR1B SLC38A12 ANKRD36 ADPRHL1 CCDC87 EBNA1BP2 GTF2H1 SCAMP5 FASTK PANX1 VDAC1 SIRT7 VPS26C THBS3 ICMT ZNF778 MDN1 WASHC4 TIGAR TIMM8B DAGLA BOP1 ISG20L2 ANKRD54 APC METTL1 CHD8 PTBP2 GALE RNF11 TSR1 SNF8 GNA12 SLC61A1 HCCS TRAK2 C11orf24 NPLOC4 RNH1 TIMP4 PGAP6 SLC7A6 UGGT1 KBTBD8 GFM1 DHX9 TBCEL PSKH1 RPS6KL1 SNX19 GNS HNRNPM MRPS11 H2AC11 RRP36 AP2M1 PCSK7 ZFHX2 SRP19 TSNAXIP1 RIPK1 PIGM COMMD9 PAF1 CPEB4 SSC5D FSD1L POLR1A SLC5A6 H4C8 ZNF596 ADAT1 HERC2 MYBBP1A BCR GPS1 C1QBP TBC1D13 SLC43A2 DPYSL5 RNF40 ORMDL2 PSME3 DHDDS TMEM175 TOE1 RYR3 SFXN2 YKT6 CRK DOLK ANKHD1-EIF4EBP3 ODC1 ABCB8 DHRS2 AP4E1 DDX56 ATG4A PIK3R3 ARPC5L NDOR1 KLC2 COA3 KIF5C IL20RB CCDC90B H1-2 TENM4 RAPGEF2 AJM1 POLR1C MTCH2 PSMC4 PCNX3 YRDC ADRM1 TMEM208 PLEKHG2 WWP2 B3GAT3 PAFAH1B1 VPS50 AKT1S1 TSSC4 GPATCH3 CCT3 KIN SMIM13 CHPF2 DUSP6 TAOK2 APLP1 FOXD4 HIRA ABCF1 OVOL3 ZNF416 VPS18 PPP2R5B DHX16 ZFP3 ARPC4 ACTR3C MAPK8IP3 CIAPIN1 SURF2 MOB3A NCOA5 DYNLL1 DYNC1LI2 GNG13 ATP6V0E2 TMEM250 ALG1 ZNF547 DNAJC14 ABT1 SHC4 ATP6V1C1 ZFYVE26 TRAPPC14 EMC8 WDR77 SLC49A4 CTSD CHMP6 NSUN2 SF1 FBXO9 SPRYD3 SAMD15 WDR4 POFUT1 PGP ABCF2 DDX52 GRIK5 GPATCH4 ADSL FAM168A PTPRC RUNDC1 SPATA31H1 MRTO4 YJU2 TM9SF2 DDX51 EID2 VPS37B ESS2 ANXA6 CBX6 PIP4P1 TNRC6C JMJD4 CEP19

Column: 13073_2020_760_MOESM7_ESM.xlsx-Genes_regulated_by_BAP1-DACT2
Caption: found a striking overlap between BAP1 and ASXL3 target genes (Fig. 6b, Additional file **7**)  Additional file 7: Table S6. Genes that are co-regulated by BAP1 and ASXL3
Genes (1709): ADORA1 ELL2 ERBB3 CNN3 GALNT6 ZFYVE9 HTATIP2 TMEM170B IRX1 GPM6B ATP1A1 ZDHHC14 TBC1D9 TM7SF3 RIPPLY3 PRTFDC1 HHAT TMTC4 BIRC2 PRPS2 CTNNA1 FBXO36 BEX5 FOXA2 SUSD4 SLC6A15 OGFRL1 PRTG HSPB1 CPNE3 FGD3 NKX2-8 SOX1 CAMK2N1 PCSK1 PLEKHA4 MGAT4A STC1 NT5DC3 AMIGO1 SLC6A17 RHOC MTFP1 SNCAIP ADARB2 ST6GALNAC5 RGS7 MED30 FAM76A ITGA2 SPTLC2 PRKCE OTOG CPD FOXN3 TSLIG3A GLO1 TSPAN19 GNPAT PPARGC1A SPINT1 NDUFAF2 CDC42EP4 PLXNA2 ME3 HMGN5 IL17RC PDSS2 TXNDC5 BPHL RADX F2RL1 RSRC1 MYO1E ETS1 ERO1B PELO PHACTR2 GNG2 SLK ETAA1 RBMS1 PPEF1 RCL1 BTN3A2 RHOBTB3 SUCLG2 PLS1 ETNK2 GRB14 SPOCK3 PDK2 VSTM2A HSD17B11 C8orf88 ARHGAP28 OSTC SWT1 VGLL3 DENND4A PEX11A CKMT1B DMAC1 HEBP1 KIAA1210 CLDND1 OS9 SCOC CCDC126 MTFR1 KRT80 PGPEP1 BCL2 VSIG10 TMEM9 NR2F2 ETS2 SIRT2 GRAMD1C NKX6-1 HADHA STON1 OGDHL DENND1B SPART CMTM8 ATP8A2 DCHS2 GSAP LCA5 MTAP UAP1 SYBU ACVRL1 PFKM PRCP RCAN3 BAALC ST6GALNAC3 SH3BP5 HDDC3 SPATA6L FBXL8 TMEM185B GSTA4 IL6ST CMSS1 TBX2 NCALD LRRC75A SHROOM3 ACSS2 QSOX1 SMS CPT1A PCDH18 CYP2U1 UBL4A BLMH FGF14 UCN3 SPATA6 TP53I11 RMC1 RBM43 ZNF608 RGS16 SPTSSA FAM89A AMPD2 CHCHD6 PRKAB2 GSN ZNF684 STAT1 RALBP1 OSBPL2 CTBS SH2D4A FAM110C PACSIN3 PATJ SP6 ZIC3 MICB HSPA2 HMBS RBM20 BTN3A1 FKBP1B PVALB KCNG1 USP28 FBXO7 ANKRD29 PTER NR1D2 STARD9 SALL3 LAYN NRN1 SLC41A2 IDH3A PXN WWC1 ASPH ENOX2 DENND11 EEFSEC BBC3 RAB29 CLU FYCO1 TNR AMOTL2 CIB2 TXNRD1 PELI1 EPOR TRMT2B LACC1 PDGFC RAB9B DUSP16 RUNDC3B RAB11FIP1 GRM5 NRXN1 NME7 HLTF MTURN MBNL2 GALNT2 MT-ND4 JAM2 FBXO25 ERC2 CLDN3 MPP1 ARHGEF28 TH PIPOX ATF3 POC1B NPL MFSD6 HOOK1 SASH1 CHODL PGM1 POU2AF3 NCEH1 DDC RUSC2 SYT4 FMO5 MLLT3 CD55 GABRB2 ZFP28 SYT13 GHDC PPP2R1B B4GALT4 RANGRF CRYZ NAGA BACH2 PLCB1 LAMB2 PTPRN TCEAL2 DEPTOR GCA PROS1 CADPS2 FGF5 GADD45G TMEM168 LAMC1 SPAG1 EPAS1 CLVS2 SOCS5 ARAP3 VASP LNX1 ZNF320 ECHDC3 KCNJ11 ARMCX3 MBOAT1 BARX1 ARL2 KLF3 TPBG LYPLA1 DNAJC5B SCFD2 RFX5 UST GALNT1 ACBD6 HMGN4 CFAP300 TRPM8 SH3BP4 NKAIN2 H1-0 BTBD3 SLC19A2 IRX5 SCN3B WDR72 CYB5R3 MEST GNAI1 PPT2 BTBD8 TRIM14 VAMP7 L3MBTL4 TMEM255B CNDP2 SAP30L SLC25A27 NR0B1 PAQR8 IL13RA1 IGFBPL1 EPB41L3 SEC11C RPUSD2 PIP4P2 SLCO3A1 DOP1B GPR176 MTMR2 PHYHIP TMEM101 SLC32A1 STK3 TSEN15 SIPA1L2 KRT8 TSPAN7 SHISA5 PTPRZ1 IFT57 RASSF4 SERTAD2 DMAC2 H1-10 PARP9 LYSMD4 CALB1 GM2A NADK2 NMBR DDAH1 MAP3K21 RUMY2 FOXJ2 CILK1 TSKU NDFIP2 ABCG1 STN1 HOMEZ SVIP PAIP2B GSTO1 FLT3LG PRDX4 ZDBF2 ANO4 CEP120 CAPN2 DISP2 ELOVL6 CYLD DMRT2 AKR1C2 TBC1D22B KRT18 GPSM2 TMEM123 CHP1 PPT1 INSIG1 MLF1 MVB12A TMT1A SEZ6L GADD45A EIF5A2 ACBD4 BMF SPRYD3 BSPRY ANKRD6 KYAT1 SYTL4 DSG2 CYFIP2 ITGA1 PPM1N SHQ1 FAM174A LYPD6 PLSCR1 CADM1 TYW3 ARMCX4 PTGFRN NEIL2 FH HMG20B CFL2 STX7 KCTD14 TPCN1 RCN1 AIG1 HEMK2 PHLDB2 STARD3NL OSBPL8 NENF ILDR2 METTL27 METTL5 PHLDA1 SSTR1 PLPP6 SHISAL1 PDLIM1 PKP2 ROR1 SRI NIPAL3 PARP11 ENPP4 ANKEF1 SYT17 IBTK CCDC50 COBL OLFM3 FOXO4 C12orf75 TTC5 SEPSECS TGIF2 SAMD12 GLDC FUT8 STK38L MAML2 IARS2 CBR3 SLC36A4 PRPSAP1 ISCA2 KIRREL3 FAM174B SLC25A30 ALDH9A1 ADD3 KCNK1 DHTKD1 UBE2QL1 DIAPH2 GAREM1 SMIM11 TAFA4 TMEM47 MYO5B EBPL TJP3 ATP2B4 NKX2-1 NXPE3 ABCC4 NTPCR MYCL KLF13 MOXD1 SLC1A1 BMP7 CDK18 MARVELD1 TMEM64 FOXN4 TGFB2 GPN3 RASGEF1B OSBPL11 MARCKS MYH14 HTR3A NIPSNAP3A QTMAN PEX5 RNF220 SERAC1 STAT3 FBXO32 NELL1 HEBP2 KCNK10 B3GNT5 SLC16A14 SHOX2 TSC22D4 FBL STXBP3 MAPK4 PCCA ASPHD2 TRIM56 TMSB4X PRPS1 LEF1 HSPA4L BCO1 PRKN LMO3 HDAC1 SH3PXD2B POU4F1 WWC2 RHBDD1 BLOC1S5 LIMS1 WDR41 LIMA1 PML FUCA2 SORL1 TRIM69 CPVL OSGIN2 NRP2 PDIA5 DCTD C1orf115 SYN3 MAP7 UNC13B ENTPD6 CA11 EXOC4 MCAM FAM13A NFKBIB CLVS1 HOXA5 RAB11A CHGA TARBP1 CLDN4 KANK1 GLRX SLC35F3 CREG1 DBH FZD7 CD274 RAB19 HIBADH NRM PCSK2 ST8SIA5 PRKD1 ENTREP1 TMEM102 PERP SARDH GRB7 TMEM205 PRUNE2 DYNC1I1 SGCE LRIG1 AMMECR1 CD109 CNKSR3 MANSC1 PREX1 PPP1R1B ELAVL2 TOMM40L SH3BGRL CALCOCO2 DYNLT3 NOL4 SEC14L1 TIPRL PLD5 EGLN3 MERTK ANKMY2 ELMO2 GLRB PCGF5 GCHFR SEC24D IFITM3 ADCY5 RPF1 TLN1 CHRNB1 MAPKAPK2 STIM1 ARL15 DLX5 SLC1A5 SNCA TESC ITPRID2 TOP1MT FZD1 GOLGA7 DDX25 TFF3 OSBPL3 SLC45A3 CRACDL SGPP2 NOAZFP PACC1 SH3BGRL2 NOD1 GRAMD2B CDIN1 SOX2 ERMP1 RNF182 GALC DPYSL3 ACOT13 SGMS2 RERG SNX9 ENGASE GNPTAB ANOS1 IFIH1 KAZALD1 CCDC181 TANC1 RIPPLY2 ANXA4 SNX10 KIF13A LMAN1 AP3B1 SLC40A1 PC ZDHHC9 PRRT1 TDRKH IRAK4 ARHGAP18 KIFAP3 ZNF396 VCAN SCRN1 PABPC4L ARID3A KLHL24 CMKLR2 GLS2 NMNAT3 PIK3R1 THY1 KIF13B C1orf21 BBX NAB2 BEST3 EXTL3 SORBS2 ZMAT3 CRTAP SCG5 DUSP22 TWIST1 ADAM23 TMEM160 CCDC91 GCLC RASSF5 ST3GAL4 PLOD1 ANKRD40 HSD17B7 SLC11A2 PLAG1 MIMS2 HERC6 MXI1 ZBTB10 SCML1 PRDX6 STRADB EMILIN2 FAM111A TENM3 CRABP1 BIVM MIEF2 TIFA LPP PTPN21 PDZD7 ANKRD34A FRAT1 IRS2 HPS3 CTNNBIP1 EFEMP1 SOCS6 RIOX2 TSPAN6 R3HCC1L EPM2A ISLR2 ITPRIP PLSCR4 NCKAP5 IKBKB CEP126 KIFC3 MAML3 TNS3 SESN1 SIX3 ANXA5 ARL4C C11orf96 AP1S2 EEIG2 FLNC HMSD ZDHHC22 SAMD13 LMO4 ABRACL NMRK1 KREMEN1 SORD TMEM109 FYN FMN1 CLMP PTPRU BET1 UBE2H ATP1B1 IMPA1 SPTBN4 ARMCX1 HECA MANBA ITGAV OSBPL1A POFUT3 NPC1 PGAP4 BZW2 L3HYPDH PRRC1 PEX19 ACTR1A NT5M GPR180 RPL39L TXNIP NBAS SATB1 CEP164 PSEN2 MPP7 PLA2G6 NRXN3 TMEM35A SLC8A1 EEPD1 FOCAD CDCA7L TMED3 NLGN1 WWP1 IPO8 TLE4 ZNF536 TTC38 TMEM68 IRX2 CHPF DAP SLC22A23 PIP4K2A MPST SLC39A8 ALDH2 PPP1R9A DCAF11 LCK GCSH DIAPH3 CKMT1A NUDT12 IRF3 ZNF217 MAGI1 LITAF CASP7 FBXO43 ATRN MCOLN2 CDK2 SLC25A36 PCDH8 AGPS FHL1 SAMM50 ATP6V1G2 SMPDL3B PARP12 UPRT MTX2 AQP4 MIPOL1 SH3D19 TSPAN13 NUP62CL POPDC3 RTKN2 SND1 ARRB1 APH1B CDIPT YPEL3 PALLD HPCAL4 TRIM44 CLIC5 PCP4 EXOC2 TGFBR3 EYA2 ZNF277 NAV2 PAPSS1 IGFBP2 TJP2 TMEM8B GOT1 IFI6 MBP GAB2 HOXD11 GORASP1 TAPBP PNMA2 SVOP FAM133A XKRX TCAF1 LRIG3 TMEM63C LRRFIP1 PLAGL1 RIPOR2 DHCR7 IMPACT RNF26 MCUR1 PON2 PTCHD4 DHX32 PDLIM3 SLC35F4 TSPAN1 CXXC4 RXFP3 KIAA1217 KIF16B SLC30A4 ERAP1 RXRG ZBTB7C BARHL1 VAMP4 GALNT3 RP2 DERA MED25 TRIB2 CLYBL ONECUT1 PDLIM5 DPP10 PLIN3 MYORG PCYT1B PMVK IQGAP1 PNMA8A GPD2 UGP2 ADAM10 ITGA6 SLC17A5 ACSF3 ZNF615 AK3 HSD17B4 PDZD2 ARHGEF6 EMC2 LZTS3 MPPED2 C17orf58 TMOD2 C1GALT1 STXBP6 SYNE1 SLIT3 SHFL MXRA7 MSN LHX9 FAM110A TMEM132C LDLRAD3 PKIB SDHC STK32A POGLUT2 ANO6 ADAT2 PIM1 RAB27A C9orf72 FIG4 STX8 C20orf96 TMEM14A MFSD2A DCLK1 MRPS9 WIPF3 KATNA1 MAP3K4 FAHD2B FAM81A TNC MAP4 LMTK3 GRHPR LGALSL CDYL IER5 GNPNAT1 MAGED2 KIT SCARB2 IGSF1 PPP1R17 TDRD3 SERTAD4 PRDM8 BMP8B NEK7 JPH1 SEMA4F DNAJC12 F3 TXLNB PALS1 TRIM2 DTNA PPP1R16B SLC16A13 PMEL CPPED1 CPE WNT10A MYO7A HOXD8 CCDC85B TMEM63A TRAM2 PLPPR4 VANGL1 SALL1 ETFDH AMOT ST6GAL1 CAST GET1 SMCO4 CYB5A AKR1B1 BCAR3 RAB27B CBLN1 BNIP3L TMEM231 YES1 DPP6 JCAD SLC44A1 ERAP2 TRAF5 ACSL3 ABHD4 DIPK2A RHOJ STUM DOCK7 TRHDE TNNT1 CDH7 APAF1 NECTIN2 CHMP2B CRB1 GNE L3MBTL3 AIDA FIGN MID1IP1 JRKL LMO2 AGTRAP HOMER1 FREM2 PRKCI ARHGAP20 ZNRF2 SP8 CHN1 PRSS12 SLC39A11 UBE2E1 SGIP1 GLT1D1 ALDH1B1 TERF1 TSPAN5 RNF43 CHN2 BOC FRMD3 MAP2K1 PLEKHG1 UBALD2 SCD DCPH1 LY6E ABHD13 CLDN7 BTG2 SLITRK1 LRP10 TMEM132D DISP1 OSBPL10 RAB3C ISL1 BCL9 TMEM263 ROBO3 DNAJC6 SORBS3 SCP2 METTL21A SYNJ2 KICS2 SLC25A4 FILIP1 SECISBP2L ARRDC4 CDK14 HOXD9 NFIX GCNT2 NHS COQ8A GOLIM4 KDSR PDK1 RNASEL RIN2 PPL JARID2 ESRRG NMT2 NPHP3 DMRTA1 SACK1G IRF6 POLR3GL MTMR6 LAMP3 CLIC1 SYTL5 FBXO3 SMOC2 ARFGEF1 GPR37 TCEAL9 BBS10 TLE1 CFAP97 GPR39 STK32C SNX7 DCLRE1A SLC44A5 SLC25A23 TPD52 ARNT2 SPR ARAP1 BEND7 CLDN11 FANCF HMGCS1 SCG2 GRP WNT8B NSUN7 TMEM74 RBMS2 ARHGAP31 PLEKHG4 AMOTL1 SLC25A24 CHMP4C ISOC2 STX11 CMBL FGF19 PIGN ARMCX6 BTN2A2 MSC ARL6IP5 ZNF395 YPEL2 XK PAX9 MGST1 BCAS3 DDX60L CDH8 UACA ABCA5 ZNF516 SNPH EIF2B3 POGLUT3 PLCH1 DIRAS3 KCNS3 SNAP25 CLCN4 CRADD PHKA1 TKT EML2 TMEM50A GPRC5B SHANK2 PTPN14 RRM2B CHRNA3 USP18 DGLUCY IGSF3 RNF128 DTX2 HOXD10 TBC1D4 TMEM219 MICU1 UFSP2 MMD LARP6 TRAPPC9 NUB1 IRF2BPL DYRK2 RAB8B PAK3 GALK2 RTN2 STMND1 SIGLEC15 PLA2G15 SPAG6 RPS6KA1 DRAM2 PLS3 LRRC8B PRRX1 CREB3L2 CHML DYM TNFAIP1 MLYCD RCAN2 NSG2 MICAL2 PRKAR2B AK7 ACAA2 C2CD2L ACO1 GFI1 OAS3 HERC3 VASH2 MACIR LRRN3 JAK1 GALNT7 GRIA2 TCF7L2 ACAT1 HNF4G HABP2 CNTN4 RFK OVOL2 PPP1R13L PKIA JPH4 JHY TNIK DIPK1A DISC1 TMEM158 MCCC1 POU3F2 DYRK3 SPRY1 COBLL1 RTL8B NT5DC1 DNAJC10 ZNF599 FDFT1 CTDSP2 KCTD19 FEZ1 NT5C3B VIL1 GNB4 PGM2L1 HERC5 SLC2A12 SEMA3A HIVEP2 TMEM255A IRF2BP2 FAM234B PRKAA2 HES6 LIX1L LYSMD1 MTM1 SLCO4C1 SLITRK5 CTSF PNP CHRNA5 TBX6 ARMCX2 FAM181B ZDHHC2 FRAT2 REXO2 TENM2 AMN1 RHOT1 FZD5 VGLL4 ADGRL2 RNF13 CSRP1 RMI2 RALGPS2 KCNF1 ACP6 OPN3 UBE2L6 FKBP9 PDE8B ANKRD46 TMEM178A CAT ARID5B BBS7 AASS RARG AKTIP ASB13 TXNDC16 NEK2 RNF122 ANGEL1 NUDT7 CHGB EPB41L4A NARS2 NREP GNB5 SFXN3 WLS POLR3G NLRX1 PEX1 SPP1 RNF144B EFNB3 FSTL5 AGAP2 TCTN3 COMMD6 ERCC2 RREB1 SOX13 FURIN ARHGEF1 MKRN1 MTUS1 RGS8 NTM ALDH3A2 ANO5 PBX1 GPC2 DIS3L ABHD10 NEDD1 OAF NEDD4L RIMS3 SDCBP TICAM1 TRIQK ARB2A PAK1 FAR2 VPS54 RBBP9 TAF4B RTTN ASTN1 ARL1 RAPGEF5 FZD2 GMPR MECOM FASTKD1 SREBF1 CACNA1E HPSE EHBP1 STPG1 MKNK1 FCGRT KLHL13 HERPUD2 ADGRA3 TADA2A NQO2 ANTXR2 WWOX WHRN IGF1R SLC41A1 DECR1 DNMBP SEMA6D SYDE2 SMARCA2 MOCS2 PPM1H KCNA6 SLC37A1 ZNF672 LEPROT ESRP1 TOX2 LSM11 TPM2 PCCB MALT1 WSCD1 MMP24 EXPH5 NEUROG2 ROBO2 DIXDC1 BBS9 INSM1 HDAC9 ABAT TMEM200A PDHA1 PREP GRAMD1B SMARCD2 VAT1 KIAA0930 UTS2R DIRAS2 STK39 ERGIC1 THOC7 MAPRE2 PORCN CFAP61 ADRA2A DTD1 LGR4 NUDT16 TUB MPZL1 PM20D2 CA8 PARP8 UGT8 USO1 RGL3 PDE4D SEC23A CPS1 LAMC2 RAB13 LTA4H ADAMTS6 IDH1 CASP4 PLPP2 PTN PMAIP1 COPG2 NR2F1 AGO4 WIPI1 NMU RPS6KC1 ELOVL4 OBSL1 NYNRIN TRMT9B DLG2 SETD3 BKGD EXD2 VCL DKK3 UNC5A CHST10 PPP2R5A SPMIP4 DTX3L PDE4DIP N4BP2L1 ACSL4 IGFBP5 KCNIP1 CITED2 RAPGEF2 RALB PURG ITM2C KCNA1 MINDY1 MME ADH5 GCNT1 DCC LANCL1 PREX2 DOK1 MYO10 KHNYN PLCB4 TRIM45 NEO1 SERGEF PDCD4 BORCS6 GHRH CISD1 NUCB1 SLC18A1 ASCL1 CLSTN3 FOXA3 UBL3 MYO18A CARD19 GSTT1 LAMP2 HIF3A CYP39A1 THEM6 PLA2G12A PHKA2 ZSWIM4 CCDC34 CLGN LMBRD1 CHRDL1 EIF3E LEPROTL1 HOXD13 KCNK2 TDRD6 TMEM107 PLEKHB1 DPYD DNAJC21 NDNF IER3IP1 DNER PAQR3 CLDN12 TMEM164 SLC35F2 B3GNT2 LAPTM4A PLAAT3 MYB MATCAP2 PLEKHA8 PENK VRK2 B3GALNT1 AGMO WDTC1 GAB1 ZMAT4 ALDH6A1 NALCN POU6F2 XPNPEP1 TBC1D1 CHL1 RAPGEF4 EIF4E3 FAABTP CDIP1 NECAB1 TCF7L1 DOCK11 TMEM65 SHROOM2 ELMOD2 SLC35D4 GNG12 SCRN2 ARSK DHX40 MCM6 STAU2 FAM229B ACBD7 FLI1 NEK6 WASHC3 ZDHHC15 DRD2 PTPRD STMP1 NUDT4 HINT3 ALCAM PCYOX1 CHMP7 TMEM87B NR4A1 ETV1 PLGRKT SNX29 SLC1A3 APPL2 FN1 SLC17A8 RNF8 NTF3 ITPRIPL1 FRRS1 TLE2 KIAA0040 CTNNA2 DLX1 OPTN NPC2 LRCH2 TCP11L2 ALDH5A1 GPRIN3 KLHDC8A DNASE2 FAM114A1 FHOD1 RASSF3 BCL2L11 LSAMP PXDN FAM13C CHRNA1 NUCB2 TNNI3 GPD1L PDE6D SEMA3C ESRRA POMGNT1 GSDMD CFAP263 CHST9 SNX25 FNDC4 DDX60 PGM3 PHLPP1 LRRC55 TMEM135 PJA2 STMN2 ARHGEF9 QPCT HEXB EVA1A SRGAP2 TANGO6 CDCA7 IKBIP FERMT1 FAM107B BCL6 TMLHE SLC44A3 NRSN1 MAST4 CDK17 RNF113A ICA1 NUAK2 STX3 FKBP14 ITPKB TMCC2 PI4K2A FBXL4 FUT4 PAMR1 COL4A4 C1QTNF1 DPAGT1 AKR1C3 CDC50B TBC1D16 ALDH18A1 CEP112 EXT1 TTC33 IRF2 BLVRA LAMB3 STK26 CAP1 HSBP1 SH2D2A ACADM B4GALT6 DACT1 CD59 FDX1 COL22A1 FZD9 DNPEP ITPK1 SLC18B1 LAP3 POU3F3 KCNMA1 NMNAT2 SMIM20 RBL2 COTL1 RETSAT CSRP2 RWDD2A NUAK1 FOXP2
